Paper: PMC8474503
Source: Rummagene, which extracts columns of genes from supplementary tables. Genes are given as human symbols even where the study used another organism, and not in the table's order.

Column: mmc1.xlsx-Supplemental_GeneTable-Unnamed_4
Caption: Multimedia component 1
Genes (194): ACAP3, ACOT4, ADCY4, ADGRD1, AGXT, AHRR, AKNA, ALPI, AP2A2, ARHGDIG, ARHGEF10, ARHGEF17, ATP8B3, BBS1, BDKRB1, BMERB1, BNIP3, BRDT, BRPF3, C16orf96, C3, C4orf50, CACNA2D4, CAPN15, CCDC6, CCNP, CD6, CD81, CDH22, CFAP45, CHI3L1, COA7, COL18A1, CPNE2, CSMD1, CSRP3, DAB2IP, DDR1, DENND2A, DISP3, DOCK1, DPEP2, DSCAML1, DUSP3, EBPL, ECE1, ELANE, EMILIN1, ERC2, ERRFI1, F10, FAM184B, FGFBP1, FHAD1, FOXN4, FRMPD2, FSTL3, GNG13, GPR55, GRIK4, GRK5, H2BW1, HAPLN4, HDAC4, HLA-DRB5, HLA-G, HMCN2, HOXA2, HOXA5, HOXB3, HTR5A, IFITM5, IFT140, IGDCC4, INPP5A, IQSEC2, ITGA1, ITGAE, JPH3, KAZN, KCNJ10, KCNN3, KDM4B, KLHDC7A, KNDC1, KSR1, LCN8, LDLRAD3, LMNA, LPCAT4, LRRC3, LY6G5C, LYZL2, MAB21L4, MAGI2, MED12, METTL16, MGMT, MIGA2, MMP11, MPP2, MROH6, MUC16, MX2, MXRA5, N4BP3, NLRP10, NLRP6, NR4A2, NRG1, NSMCE1, ODAD4, OPRD1, OR2H1, OR2L13, OSBP, OTUD3, P2RX3, PADI1, PALD1, PAQR5, PARVA, PAX5, PAX9, PDK4, PDZD2, PFN3, PIEZO1, PLA2G4E, POLN, PPM1F, PRKCE, PRKCH, PRR23B, PSMD14, PTGDR2, PTPRG, PXDNL, RADIL, RANBP17, RASIP1, RASSF4, RBFOX3, RBM20, RGS16, RIPOR3, RPRD1B, RPS3, RSPH6A, RTP5, SERINC2, SHC2, SKI, SKOR1, SLC25A20, SLC34A2, SLC44A4, SLC5A11, SLC6A18, SLC7A5, SMPD3, SORBS3, SORCS2, STOX2, SYT9, TEX36, TFAP2E, TGFBI, TIGD3, TLCD3B, TMEM82, TMEM94, TMPRSS3, TMPRSS9, TNF, TPGS1, TRABD2B, TRIM63, TSPAN15, UBE2QL1, UNC13A, UNC5A, VWA5B2, WDR97, WLS, WNK4, XYLT1, ZC3H12A, ZFR2, ZFYVE21, ZNF383, ZNF385B, ZNF536, ZNF668
